Paper: PMC11701843
Source: Rummagene, which extracts columns of genes from supplementary tables. Genes are given as human symbols even where the study used another organism, and not in the table's order.

Column: mmc1.pdf-0-Gene; mmc2.pdf-6-Gene
Genes (10): SMAD4 KDM6A PDGFRA RB1 BAP1 ERBB2 EGFR PTEN GNAS CDKN2A

Column: mmc1.pdf-1-Gene; mmc2.pdf-7-Gene
Genes (10): CTNNB1 EP300 TP53 SETD2 RNF43 ARID1A IDH1 NRAS BRAF ATRX
